Source: Rummagene, which extracts columns of genes from supplementary tables. Genes are given as human symbols even where the study used another organism, and not in the table's order.

Genes (10): UMODL1, PAX5, ULK4, STK39, SMARCA2, FTO, ADRB2, PLEKHA7, ITGA11, CACNB2
Column: fcvm-10-1118919.pdf-2-Nearest_gene

Genes (9): ITGA11, CACNB2, SMARCA2, PLEKHA7, UMODL1, STK39, ULK4, PAX5, ADRB2
Column: Datasheet1.docx-2-Gene

Paper: PMC10267871
